Paper: PMC12710896
Gene lists read by software from the paper's tables and supplementary files (Rummagene). Names were converted to human gene symbols, whatever the organism studied; row order is not kept.

Column: KMAB_A_2601360_SM8470.xlsx-EpiTox_similarity_search-ensembl_gene_id
Genes (355): CNTNAP3B, SMC2, ADA2, URB1, CNTNAP2, OR1L4, MUTYH, GSDMC, KEAP1, LPIN2, USH2A, TBC1D3H, POTEI, PCSK9, MAGEB4, ZHX2, ILKAP, RELN, CRB1, MMP13, TBC1D3C, NEU2, RNASEH1, TRPV4, MAGEA11, FN1, TCIRG1, PTCH2, FIRRM, RCC1, ZAR1L, PPP1R9B, ACAP1, CELSR2, NDST1, SPP1, LGALS9C, CCDC61, DNAH10, GK2, LTO1, ZBTB10, PTPN5, PKD1, CPNE3, DYNC1H1, NCOA1, TBC1D3G, DPYSL4, BLVRB, TRIL, FAT4, ALS2, SIRPB1, SVEP1, MAGEC2, SLC45A2, SUPT5H, TBCB, GK3, NOL12, EIF2S1, ACTB, CNTNAP5, GAS6, PLEC, MAP3K2, SEMA5A, THADA, EDC3, POTEE, SLC25A19, AEBP1, PSMC5, L3MBTL4, RPL23, CHD8, TBC1D3I, AVIL, TSHR, TRPC4, MAP2, MAGEA1, HAGH, FBXO34, RIOX2, GPLD1, PIP5K1B, ZNF638, MBD4, MAGEB1, RPL34, HOXD9, RNPS1, CBLN3, CKLF, AOPEP, MAGEB17, FREM2, KIF19, AKNA, IRGC, IP6K3, ITIH3, ARHGEF28, ARHGEF26, MAGEB10, DNAH11, SLC22A11, MAGEA10, LUZP1, NDUFS2, LAMA1, NIM1K, GRIN2B, HSP90B1, ZNF831, GAN, PHF20, NECTIN3, TRANK1, PTPRB, TMEM63A, MAGEB16, TSBP1, TBC1D3, KBTBD2, RBCK1, RNF8, TIGD2, ZDHHC12, ANKRD53, MAGEA12, CCDC166, KIF4A, ZCWPW1, LPCAT1, NRP2, CNTN3, DISP1, TNN, LPIN1, CPZ, VIM, NTNG1, FBLL1, ARNT, SLIT3, KRT27, LGALS9B, ICAM1, POTEF, PSMA3, NKD1, HJURP, CELSR1, SLC25A26, F12, TUBGCP6, CSMD2, FBXO10, BICDL1, TLN2, ACTG1, SMPD1, NUP214, NEURL4, PIWIL4, CDC20B, LAMB2, TBC1D3K, ATP13A4, PRKDC, MDM2, CES2, PMPCA, RNMT, ARFRP1, UBE2J2, MST1R, IBTK, DPYSL2, STEAP2, CNDP2, FAT3, STXBP5, LYST, VPS26C, C3, PKD2L1, CEP95, LGALS9, OBSCN, CRB2, ACSF2, IQCC, ATPSCKMT, PFKL, CTBP2, SHBG, MIS12, TPPP, YJEFN3, QSOX1, TAF5L, ZNF106, NKX6-2, MOCOS, MAGEA2B, ATP13A5, DSG3, PIWIL1, MCM3AP, SNX22, CTBP1, SLIT1, C14orf180, TIMM21, PIWIL2, PLXNA1, SLC25A1, HECTD2, MAGEB2, CAPN5, IGSF22, TBC1D3B, GATD3, STYXL2, CSMD1, ASB7, FAT1, TEX35, KLHDC2, FOLH1, CEP104, NIFK, ADGRV1, ITGA4, SCAF8, RNF112, SRPK3, POTEJ, ATF7IP2, MAP3K5, SACS, TSPEAR, F8, EWSR1, AQP10, PLSCR3, CNTNAP3, BTD, MAGEB6B, PTPMT1, TBC1D3D, ASPHD1, DYNC1I1, CEBPE, MAGEA3, PTPRJ, HMCN2, DNAH8, HMGXB3, SRSF2, TMEM260, RBBP5, ACVR1B, SART3, LAMA3, EXOSC5, CEMIP, KLHL35, UBA3, POLDIP3, UNC93B1, EIF4G1, MAGEA4, GK, THBS3, LRRC56, DLG5, CRMP1, COL5A3, TMEM79, LAMA5, PLXNB2, CELSR3, EPS15, PUS7, ACSS1, VWA8, OR1Q1, PMEL, FANCF, USP6, FOXE1, MIDN, HAGHL, CDHR1, FCHSD1, CAV1, CPSF2, PHEX, KIAA0319, MAGEA8, ALDH4A1, MCCC1, MALT1, TBC1D3E, TERT, POFUT2, CLK3, FANCD2, TBC1D3L, ZC3H6, CDHR3, ELP3, RBM47, POLR3B, KANK4, UBN2, PAPPA2, ALPK1, IHO1, CLEC10A, CTSD, MAGEA2, CMPK2, GSN, CFAP61, CYP2B6, UBE2V1, ZBTB22, ABHD12B, LTBP2, STOML1, G0S2, SIX4, KLHL29, ADGRF3, CDKL4, METTL15, STARD13, PLXNB1, IDH3A, PTCH1, UXS1, NOTCH4, NWD1, MYOF, CDR2, EPB41, MAGEB6, TTN, ITGB4
